Source: Rummagene, which extracts columns of genes from supplementary tables. Genes are given as human symbols even where the study used another organism, and not in the table's order.

Genes (10): PEX5L, SLC16A9, SLC11A1, SLC22A4, SPOCK3, JMY, SLC38A4, CTXND1, TNIP1, EFCAB13
Column: main.nxml--Unnamed_1
Caption: genetic variants to serve as instrumental variables in the assessment of serum carnitine levels (**Table 1**)  Independent genetic instruments for serum carnitine levelsGeneIntergenicLOC730100SLC11A1PEX5LSPOCK3JMYSLC22A4TNIP1intergenicSLC16A9SLC38A4CHURC1-FNTB/FNTB/MAXLINC01314EFCAB13

Paper: PMC8640447
